Paper: PMC9929477
Gene lists read by software from the paper's tables and supplementary files (Rummagene). Names were converted to human gene symbols, whatever the organism studied; row order is not kept.

Column: mmc2.xlsx-MYPT1_APMS_R1-Unnamed_2
Caption: Supplemental File 1
Genes (634): AATF, ABCF1, ABCF2, ABLIM1, ACIN1, ACTBL2, ACTG1, ACTN1, ACTN4, ACTR10, ACTR1A, ACTR1B, ACTR2, ACTR3, AFTPH, AHNAK, AHNAK2, ALDH18A1, ALYREF, AMIGO2, AP2S1, ARGLU1, ARID4B, ARPC1A, ARPC2, ARPC3, ARPC5, ARPC5L, ATP1B3, ATP5F1A, ATP5F1B, ATP5F1C, ATP5PO, ATP6AP1, ATP6V0C, ATP6V0D1, ATP6V1E1, BAG2, BAG3, BANF1, BCAS2, BCLAF1, BDP1, BRIX1, BUD23, C19orf47, C1QBP, CACNA2D1, CALD1, CAMK2G, CAPRIN1, CAPZA1, CAPZA2, CAPZB, CAV1, CAVIN1, CBX1, CBX3, CCDC86, CCNY, CCNYL1, CCSER2, CCT2, CCT3, CCT6A, CD44, CD58, CD59, CDH2, CDK1, CEP128, CEP63, CGN, CHAF1B, CHCHD3, CHTOP, CIRBP, CKAP4, CLINT1, CLTC, CNOT12, COIL, COPB1, CORO1C, CORO2A, CORO2B, COXFA4, CPNE2, CPNE8, CPSF1, CPSF2, CPSF4, CPSF6, CPSF7, CTNNA1, CTNNA2, CTNNB1, CTNND1, CTTN, CYFIP1, CYP1A2, DAXX, DBN1, DBT, DCP1B, DCTN2, DCTN3, DCTN4, DCTN5, DCTN6, DDOST, DDX1, DDX17, DDX18, DDX21, DDX46, DDX47, DDX5, DDX50, DENND5B, DERL1, DHRS2, DHX15, DHX30, DHX36, DHX9, DKC1, DLG1, DLG5, DNAJA3, DNAJC7, DNASE1L1, DNM3, DPF2, DRG1, DSG2, DST, DYNLL2, ECT2, EDC3, EDC4, EDF1, EEF1B2, EEF1D, EFR3A, EFTUD2, EIF2AK2, EIF3B, EIF4A3, EIF4B, EIF6, ELAVL1, ELOB, EMD, ENDOD1, EPB41L3, EPPK1, ERH, ERLIN1, ERLIN2, EWSR1, EXOSC6, FAM111B, FARSA, FAU, FBL, FIP1L1, FKBP3, FLII, FLNA, FLNB, FLNC, FLOT1, FLOT2, FMR1, FOLR1, FRG1, FUS, FXR1, FYTTD1, G3BP1, G3BP2, GAR1, GCC1, GCN1, GEMIN4, GJC1, GLG1, GLIPR2, GNAI1, GNAI2, GNAI3, GNAO1, GNAS, GNB1, GNG12, GOLGA7, GPC1, GPC6, GPRC5A, GPX8, GSN, GTF2IRD1, H1-0, H1-1, H1-2, H2AC21, H3-7, H4C1, HEATR1, HEG1, HMG20A, HMGA1, HNRNPA2B1, HNRNPA3, HNRNPC, HNRNPCL1, HNRNPF, HNRNPH1, HNRNPH2, HNRNPH3, HNRNPK, HNRNPL, HNRNPM, HNRNPR, HNRNPU, HNRNPUL1, HSPA5, HSPA8, HSPA9, HSPB1, HSPD1, ILDR2, ILF2, ILF3, IMMT, IMP3, IMP4, IQGAP1, ISY1, ITPRID2, JCAD, JUP, KDELR1, KDELR2, KHDRBS1, KIAA1671, KIF14, KIF23, KIF4A, KIF5B, KIRREL1, KLC1, KLC2, KPNB1, KRT18, KRT8, KTN1, LAMTOR1, LARP1, LAT2, LBR, LGALS1, LGALS3, LGALS8, LIMA1, LIMCH1, LMNA, LMNB1, LMO7, LRPPRC, LRRC59, LRRFIP2, LSM14A, LUZP1, LZTS2, MACF1, MACROH2A1, MACROH2A2, MAGEB2, MAP1A, MAP1B, MAP4, MATR3, MCM3, MCM7, MELTF, MFAP1, MICA, MISP, MKI67, MLF2, MND1, MOV10, MPHOSPH10, MPRIP, MRPS15, MRPS22, MRPS26, MRTO4, MSH6, MTCH2, MTDH, MYBBP1A, MYD88, MYH10, MYH14, MYH9, MYL6, MYL6B, MYL9, MYO18A, MYO19, MYO1B, MYO1C, MYO1D, MYO5A, MYO6, NACA, NAT10, NCBP1, NCLN, NCOR2, NEFL, NEGR1, NEK9, NES, NEXN, NGDN, NIFK, NOL6, NOLC1, NONO, NOP2, NOP53, NOP56, NOP58, NPM1, NTM, NUCLEOLIN, NUMA1, NUP160, NUP205, NXF1, OCIAD2, P3H4, PABPC1, PABPC4, PABPN1, PACSIN3, PALLD, PALM, PALM3, PARD3, PARP1, PAWR, PCID2, PCMT1, PDCD11, PDLIM4, PDLIM7, PDZD8, PEX14, PGAM5, PGRMC1, PGRMC2, PHB1, PHB2, PHF14, PHLDB2, PKP2, PLAUR, PLEC, PLEK2, PLEKHG3, POLDIP3, POLR2H, PPA2, PPFIBP1, PPIB, PPIH, PPIL1, PPP1CA, PPP1CB, PPP1CC, PPP1R10, PPP1R12A, PPP1R12C, PPP1R9B, PRC1, PRDX1, PRKDC, PRMT1, PRNP, PROCR, PRPF18, PRPF19, PRPF40A, PRPF8, PRSS3, PSPC1, PTBP1, PUF60, PURA, PWP2, PYCR1, RAB34, RAI14, RALY, RAP2B, RBM12B, RBM14, RBM17, RBM25, RBM3, RBM39, RBM8A, RBMX, RBX1, RCL1, RCN2, RFC1, RFC2, RFC4, RFC5, RGS17, RPL10, RPL10A, RPL11, RPL12, RPL13, RPL14, RPL17, RPL18, RPL19, RPL21, RPL22, RPL23, RPL23A, RPL24, RPL27, RPL27A, RPL3, RPL30, RPL31, RPL35, RPL35A, RPL36, RPL38, RPL4, RPL7, RPL7A, RPL8, RPL9, RPLP2, RPN1, RPN2, RPS11, RPS12, RPS13, RPS14, RPS15, RPS15A, RPS16, RPS18, RPS19, RPS19BP1, RPS2, RPS20, RPS23, RPS24, RPS25, RPS28, RPS29, RPS3, RPS3A, RPS6, RPS6KA3, RPS7, RPS8, RPS9, RPSA, RRBP1, RSF1, RSL1D1, RSPRY1, RTCB, RTN4, RTRAF, RUVBL1, S100A10, SAP18, SAP30BP, SARNP, SEMA7A, SEPTIN2, SERBP1, SERPINH1, SF3A3, SF3B1, SF3B2, SF3B3, SF3B5, SF3B6, SFPQ, SHF, SIPA1L1, SLC25A1, SLC25A11, SLC25A13, SLC25A3, SLC25A5, SLC2A1, SLC3A2, SLTM, SMARCA1, SMARCA5, SMARCC1, SMARCC2, SMARCE1, SMCHD1, SMG9, SMPDL3B, SNAP23, SNRNP200, SNRNP40, SNRNP70, SNRPA, SNRPA1, SNRPB2, SNRPD1, SNRPD2, SNRPD3, SNRPE, SNRPF, SNTB2, SNU13, SNW1, SPECC1, SPECC1L, SPTAN1, SPTBN1, SRP14, SRP9, SRRM2, SRRT, SRSF1, SRSF7, SRSF9, SSBP1, SSR1, SSRP1, STAU1, STOML2, STX3, SUCNR1, SUPT16H, SURF4, SVIL, SVIP, SYNCRIP, SYNPO, TAB3, TAF15, TARDBP, TBL1XR1, TBL3, TCF20, TCOF1, TEX10, TFRC, TGM2, THOC6, THRAP3, THY1, TJP1, TJP2, TMEM33, TMOD3, TNS1, TOMM22, TOP1, TOP2A, TOP2B, TPM1, TPM2, TPM3, TPM4, TRA2A, TRA2B, TRIM21, TRIM4, TRIOBP, TRMT112, TSLIG3A, TWF1, U2AF2, UBAP2L, UBTF, ULBP2, UPF1, UQCRC2, USP6NL, UTP15, UTRN, UTS2, VCP, VDAC1, VDAC2, VDAC3, VIM, VPS45, WDR24, WDR3, WDR33, WDR36, WDR43, XPO1, XRCC5, XRCC6, YBX1, YBX3, YES1, YIPF5, YWHAE, YWHAH, YWHAQ, YWHAZ, ZC3H15, ZFR, ZNF185, ZNF207, ZNF326, ZNF638

Column: mmc2.xlsx-MYPT1_APMS_R2-Unnamed_2
Caption: Supplemental File 1
Genes (558): AATF, ABLIM1, ACIN1, ACTG1, ACTN1, ACTN4, ACTR10, ACTR1A, ACTR1B, ACTR2, AFTPH, AHCTF1, AHNAK, AHNAK2, AIMP2, AKNA, ALDH18A1, ALYREF, ARHGEF11, ARID4B, ARPC1B, ARPC2, ARPC3, ARPC5L, ATAD2, ATP5F1A, ATP5F1B, ATP5PO, BAG2, BANF1, BAZ2A, BCLAF1, BDP1, BMS1, BOD1L1, BRIX1, BRMS1, BUD23, C2orf80, CACNA2D1, CALD1, CAND1, CANX, CAPNS1, CAPRIN1, CAPZA1, CAPZA2, CAPZB, CAV1, CAVIN1, CBX3, CCDC86, CCNK, CCSER2, CD44, CD59, CDIPT, CDK12, CENPF, CEP128, CEP152, CEP250, CEP63, CETN2, CETN3, CFL1, CGN, CHAF1B, CHMP4B, CHTOP, CIRBP, CKAP4, CLINT1, CLK3, CLTC, CNN3, CNTN1, COG7, COIL, CORO1C, CORO2B, CPNE2, CPNE8, CPSF6, CSNK2A1, CTCF, CTNNA1, CYFIP1, DAXX, DBN1, DCP1A, DCTN2, DCTN3, DCTN4, DCTN5, DCTN6, DDX1, DDX17, DDX18, DDX21, DDX27, DDX47, DDX5, DDX54, DDX56, DEK, DHRS2, DHX15, DHX30, DHX9, DMAP1, DPYSL5, DRG1, DSG2, DSG3, DSP, DYNC1I2, EBNA1BP2, EDC4, EFR3A, EFTUD2, EIF2AK2, EIF4A3, EIF6, ELAVL1, EMD, EP400, EPC2, ERH, FAM111B, FANCI, FARSA, FAU, FBL, FLII, FLNA, FLNB, FLNC, FLOT1, FLOT2, FN1, FOLR1, FTSJ3, FUS, FXR1, FYTTD1, GAPDH, GCC1, GCN1, GEMIN4, GJA1, GJC1, GLYR1, GNAI2, GNAI3, GNB1, GNG12, GNL3, GORAB, GPC1, GPRC5A, GPS2, GSN, H1-0, H1-1, H1-10, H2AC21, H2BC13, H4C1, HAUS2, HDAC2, HDAC3, HEATR1, HES6, HMGA1, HMGN1, HNRNPA0, HNRNPA2B1, HNRNPA3, HNRNPAB, HNRNPD, HNRNPDL, HNRNPF, HNRNPH1, HNRNPH2, HNRNPH3, HNRNPK, HNRNPL, HNRNPM, HNRNPR, HNRNPU, HNRNPUL2, HP1BP3, HSPA5, HSPA8, HSPA9, HSPB1, HSPD1, IDH2, IGF2BP2, IGF2BP3, ILF2, ILF3, IMP3, INTS4, IQGAP1, ITGAM, ITPR3, JUP, KAT7, KHDRBS1, KIDINS220, KIF14, KIF23, KIF5B, KLC1, KLC2, KPNB1, KRT18, KRT8, KRT80, KTN1, LAMTOR1, LARP1, LBR, LGALS1, LGR4, LIG3, LIMA1, LIMCH1, LMNA, LMO7, LRPPRC, LRRFIP2, LSR, LUC7L3, LUZP1, MACF1, MACROH2A1, MACROH2A2, MAGEA4, MAGEB2, MAK16, MAP1A, MAP1B, MATR3, MB21D2, MCM3, MCM7, MDC1, MECP2, MELTF, MGME1, MKI67, MLF2, MMS22L, MPHOSPH10, MPRIP, MRPS34, MRPS9, MRTO4, MSH2, MSH6, MTDH, MTHFD1, MTHFD1L, MYBBP1A, MYH10, MYH14, MYH9, MYL6, MYL6B, MYL9, MYO18A, MYO19, MYO1B, MYO1C, MYO1D, MYO5A, MYO6, NAP1L1, NAT10, NCBP1, NCOA5, NCOR2, NDE1, NDUFA9, NEFL, NEGR1, NEK9, NES, NEXN, NIFK, NIN, NOL11, NOL6, NONO, NOP2, NOP53, NOP56, NOP58, NPM1, NPM3, NTM, NUCLEOLIN, NUDT16L1, NUMA1, NUP160, NUP205, ODF2, OSBPL10, PABPC1, PABPN1, PALM, PALS1, PARP1, PATJ, PAWR, PCMT1, PCNT, PDCD11, PDLIM3, PDLIM4, PDZD8, PEX14, PGAM5, PHB1, PHB2, PLEC, PLEK2, PLEKHG3, PNN, POC5, POLG, POLR1B, PPIB, PPIL1, PPP1CA, PPP1CB, PPP1CC, PPP1R12A, PPP1R12C, PPP1R9B, PRDX1, PRKDC, PRNP, PROCR, PRPF18, PRPF19, PRPF8, PRRC2C, PRSS3, PSIP1, PSMC4, PTBP1, PTCD1, PUM3, PWP2, PYGM, RAB10, RACGAP1, RAI14, RALY, RBBP4, RBM12B, RBM14, RBM28, RBM3, RBM39, RBM8A, RBMX, RBMXL1, RBSN, RCL1, RFC1, RFC2, RFC4, RNPS1, RPL10, RPL10A, RPL11, RPL12, RPL13, RPL13A, RPL14, RPL15, RPL17, RPL18, RPL18A, RPL19, RPL22, RPL23, RPL23A, RPL24, RPL27, RPL27A, RPL29, RPL3, RPL30, RPL31, RPL32, RPL35, RPL35A, RPL36, RPL4, RPL5, RPL6, RPL7, RPL7A, RPL8, RPL9, RPLP2, RPN2, RPS11, RPS13, RPS15, RPS15A, RPS16, RPS18, RPS19, RPS2, RPS20, RPS21, RPS23, RPS24, RPS25, RPS28, RPS29, RPS3, RPS3A, RPS5, RPS6, RPS7, RPS8, RPS9, RPSA, RRBP1, RRP1, RRP12, RRP1B, RRS1, RSL1D1, RTCB, RTRAF, RUVBL1, RUVBL2, S100A10, S100A2, SART1, SCRIB, SEC16A, SEH1L, SEMA7A, SERBP1, SERPINH1, SF3A1, SF3A3, SF3B1, SFPQ, SIN3A, SIPA1L1, SLC25A1, SLC25A10, SLC25A11, SLC25A13, SLC25A3, SLC25A5, SLC25A6, SLITRK1, SLTM, SMARCA1, SMARCA5, SMG8, SMG9, SMPDL3B, SNAP23, SNRNP200, SNRPD1, SNRPD3, SON, SPECC1L, SPTAN1, SPTBN1, SREK1, SRP14, SRSF1, SRSF6, SRSF7, SRSF9, SSBP1, SSRP1, STAU1, SUPT16H, SURF4, SVIL, SYNCRIP, SYNE2, SYNPO, TAF15, TAF4B, TARDBP, TBL3, TCOF1, TEX10, TGM2, THOC2, THOC6, THRAP3, THY1, TJP1, TJP2, TMOD1, TMOD3, TOP1, TOP2A, TOP2B, TPM1, TPM2, TPM3, TPM4, TRA2A, TRA2B, TRIM4, TRIOBP, TRIP12, TRMT112, TSLIG3A, TUBB3, TWF1, U2AF2, UBA3, UBAP2L, UBTF, ULBP2, UPF1, URB1, USP7, UTP11, UTP15, UTP18, UTP3, UTRN, VDAC2, VIM, VIRMA, WDR36, WDR43, XPO1, XRCC5, XRCC6, XTBD1, YBX1, YBX3, YWHAZ, ZC3H14, ZNF185, ZNF326, ZNF638

Column: mmc2.xlsx-SPECC1L_APMS-Unnamed_2
Caption: Supplemental File 1
Genes (859): AAAS, ABCF1, ABI1, ABLIM1, ACADVL, ACAT1, ACLY, ACTBL2, ACTG1, ACTN1, ACTN4, ACTR1A, ACTR2, ACTR3, ADA, ADAR, ADSL, AHCY, AHNAK, AHNAK2, AIMP2, AK2, AKAP1, AKAP8, ALDH18A1, ALKBH4, AMPD2, ANAPC10, ANLN, ANXA1, ANXA11, APOBEC3C, ARF6, ARFRP1, ARHGEF39, ARID1A, ARPC3, ARPC4, ARPC5, ARPC5L, ATM, ATP1B3, ATP5F1A, ATP5F1B, ATP5F1C, ATP5MG, ATP5PB, ATP5PD, ATP5PO, ATP6V1A, AUP1, BAG2, BANF1, BLVRA, BTF3, BUB3, C2CD2L, CACNA2D1, CAD, CALD1, CANX, CAPN1, CAPZA1, CAPZA2, CAPZB, CARM1, CAV1, CAVIN1, CAVIN2, CBS, CBX3, CCNB1, CCT2, CCT3, CCT4, CCT5, CCT6A, CCT6B, CCT7, CCT8, CD2AP, CD44, CD59, CDC20, CDC42, CDC73, CDK1, CDK5RAP3, CDK9, CFL1, CHAMP1, CHCHD3, CHMP1A, CHORDC1, CIAO3, CISD2, CLTC, CMTR1, CNN1, CNN2, CNN3, CNOT1, CNOT12, COASY, COL8A1, COMTD1, COPB1, CORO1C, COXFA4, CPOX, CPPED1, CRKL, CSE1L, CSK, CSNK2A1, CSNK2B, CSRP1, CSRP2, CSRP3, CSTF1, CSTF2T, CTBP2, CTNNA1, CTNND1, CTPS1, CTTN, CYP27A1, DAP3, DAZAP1, DBN1, DBNL, DCAF7, DDB1, DDOST, DDX1, DDX17, DDX47, DDX5, DDX6, DENR, DERL1, DGAT1, DHCR7, DHRS2, DHX15, DHX36, DHX9, DNAJC10, DNAJC2, DNAJC7, DNMT1, DNPEP, DOCK7, DPF2, DPM3, DPY30, DPYSL2, DPYSL3, DPYSL4, DRG1, DSP, DST, DSTN, DUT, DYNC1H1, DYNLL1, DYNLL2, DYNLT1, ECI2, EEF1A2, EEF1B2, EEF1D, EEF1E1, EEF1G, EEF2, EFNB1, EFR3A, EIF3D, EIF3I, EIF3K, EIF4A3, EIF4B, EIF4G1, EIF4G2, EIF5B, EIF6, ELAVL1, ELOB, EMD, ENO1, EP400, EPPK1, EPRS1, ERAL1, ERH, ERO1A, ERP44, ETV6, EXOSC5, EZHIP, FAM50A, FARSA, FARSB, FAS, FASN, FBXO22, FGF2, FHL2, FITM2, FKBP8, FLII, FLNA, FLNB, FLNC, FLOT1, FN3KRP, FNDC3B, FSCN1, FTO, FUBP3, FUS, FXR1, G3BP1, G6PD, GAPDH, GART, GATD1, GBX2, GCN1, GFPT1, GJC1, GLIPR2, GMDS, GMPS, GNA13, GNAI2, GNAI3, GNB1, GNB1L, GNG12, GOLGA7, GOSR2, GPD2, GPRC5A, GPX8, GRB2, GSR, GSTP1, GTF2I, GTF3C1, GTF3C3, GTF3C4, GTPBP3, H1-10, H4C1, HADHA, HADHB, HAT1, HCCS, HDAC1, HDAC10, HDAC2, HDAC6, HDGF, HDLBP, HEATR1, HK2, HMGA1, HMGA2, HNRNPA0, HNRNPA2B1, HNRNPA3, HNRNPAB, HNRNPC, HNRNPF, HNRNPH1, HNRNPH2, HNRNPH3, HNRNPK, HNRNPL, HNRNPM, HNRNPU, HNRNPUL1, HSD17B10, HSP90AB1, HSPA14, HSPA1L, HSPA5, HSPA8, HSPA9, HSPB1, HSPD1, HSPH1, IARS1, IBA57, ILF2, ILF3, ILKAP, IMMT, IMP3, IMPDH2, INTS1, IPO5, IPO9, IRF2BP2, IRF2BPL, JUP, KARS1, KDELR2, KDELR3, KHDRBS1, KHSRP, KIF14, KIF18B, KIF20A, KIF2C, KIF4A, KIFC1, KLF16, KPNA1, KPNA2, KPNA4, KPNB1, KRT1, KRT18, KRT8, KRT9, L2HGDH, LACTB, LAMB3, LANCL1, LANCL2, LARP4, LARP4B, LBR, LDHB, LEMD3, LGALS1, LIMA1, LIMCH1, LMNA, LMNB1, LRPPRC, LRRC47, LRRFIP2, LSM12, LUZP1, MACF1, MAGEA4, MAGEB2, MAGED2, MALSU1, MAP1A, MAP1B, MAP1S, MAP4, MAP4K4, MAPK1, MAPK3, MAPK8, MAPRE1, MAT2A, MATR3, MCCC2, MCM3, MCM4, MCM5, MCM6, MCM7, MCMBP, MCTS1, MDC1, MDN1, MED1, MED14, METTL2A, METTL2B, MGST3, MICOS13, MICU1, MICU2, MIF, MKI67, MMGT1, MPRIP, MRPL10, MRPL53, MRPL58, MRPS11, MRPS14, MRPS18C, MRPS2, MRPS21, MRPS35, MRPS6, MSH2, MTCH2, MTERF4, MTHFD1, MTHFD1L, MTPAP, MTX2, MVP, MYD88, MYH10, MYH11, MYH14, MYH7, MYH9, MYL12A, MYL6, MYL6B, MYO1B, MYO1C, MYO1D, MYO5A, MYO5C, MYO6, MYOF, NACA, NASP, NCAPD2, NCBP1, NCBP2, NCKAP1, NDUFA10, NDUFA9, NDUFAF3, NDUFAF4, NDUFS8, NEDD8, NES, NEXN, NF1, NFIB, NOL6, NONO, NOP16, NOSIP, NPM1, NPM3, NSF, NSUN5, NTMT1, NUCLEOLIN, NUDC, NUDT16L1, NUP155, NUP160, NUP205, NUP35, NUP43, NUP93, OCIAD2, OGT, OPTN, OSBPL10, OSTC, OTULIN, P4HB, PAICS, PALLD, PALM2AKAP2, PAPSS1, PARK7, PBXIP1, PCBP1, PCBP2, PCMT1, PCNA, PDCD2L, PDCD6IP, PDIA3, PDIA6, PDLIM2, PDLIM4, PDLIM7, PDS5A, PEPD, PEX14, PFKM, PFN2, PGRMC1, PGRMC2, PHB1, PHB2, PHF5A, PHGDH, PICALM, PINX1, PKM, PLEC, PLEKHO2, PLIN3, PLOD2, PLS3, PML, PPA1, PPAT, PPIA, PPIB, PPIL2, PPM1G, PPP1CB, PPP1R10, PPP1R12A, PPP1R9B, PPP2R1A, PPP2R2A, PPP2R5D, PRDX1, PRDX2, PRDX3, PREB, PRKAG1, PRKAG2, PRKDC, PRMT1, PRMT5, PRNP, PRPF19, PRPF38B, PRPF40A, PRPF8, PRSS3, PSMC3, PSMC4, PSMC5, PSMC6, PSMD13, PSMD2, PSME1, PSME2, PTBP1, PTBP2, PTER, PTGES3, PTPN1, PTPN11, PTRH2, PXN, RAB10, RAB14, RAB18, RAB21, RAB5B, RAB5C, RABEP2, RACGAP1, RACK1, RAD50, RAI14, RALY, RAMAC, RANBP2, RANGAP1, RAP2B, RARS1, RBBP4, RBM25, RBM8A, RBMX, RBX1, RCC1, RCC2, RDH11, RECQL, RELA, RFC1, RFC2, RFC3, RFC4, RFC5, RIOX2, RNF17, RNMT, RPL10, RPL10A, RPL11, RPL12, RPL13, RPL13A, RPL14, RPL17, RPL18, RPL18A, RPL19, RPL21, RPL22, RPL23, RPL23A, RPL24, RPL27, RPL27A, RPL28, RPL29, RPL3, RPL30, RPL31, RPL32, RPL35, RPL35A, RPL36, RPL38, RPL4, RPL6, RPL7, RPL7A, RPL8, RPL9, RPLP1, RPLP2, RPN1, RPN2, RPP14, RPP40, RPS11, RPS12, RPS13, RPS14, RPS15, RPS15A, RPS16, RPS18, RPS19, RPS19BP1, RPS2, RPS20, RPS21, RPS23, RPS24, RPS25, RPS27, RPS27L, RPS28, RPS3, RPS3A, RPS5, RPS6, RPS7, RPS8, RPS9, RPSA, RRBP1, RRM1, RRM2, RRM2B, RTCB, RTF2, RTRAF, RUVBL1, S100A10, S100A11, SAP18, SART1, SCRIB, SDF2L1, SEC11A, SEC22B, SEC23A, SEC23B, SEC24A, SEC24C, SEC61A1, SEC61A2, SEC61B, SEPTIN11, SEPTIN2, SEPTIN9, SERBP1, SERPINB1, SERPINB6, SERPINB8, SERPINH1, SF3A1, SF3B1, SF3B3, SF3B5, SF3B6, SFPQ, SFXN3, SH3KBP1, SHC1, SIN3A, SKP1, SLC16A1, SLC1A5, SLC25A1, SLC25A10, SLC25A11, SLC25A13, SLC25A22, SLC25A3, SLC25A5, SLC26A2, SLC2A1, SLC3A2, SLC4A1AP, SLIRP, SMAP1, SMARCC1, SMARCC2, SMC1A, SMC4, SMCHD1, SMNDC1, SMURF1, SMYD5, SNAP23, SNRNP200, SNRPA1, SNRPD1, SNRPD2, SNRPD3, SNRPE, SNRPF, SNU13, SNX1, SOD2, SPANXB1, SPCS2, SPCS3, SPECC1L, SPEG, SPTAN1, SPTBN1, SQLE, SRP14, SRP19, SRP68, SRP72, SRP9, SRPRA, SRPRB, SRRM2, SRSF1, SSBP1, SSR4, SSX2IP, STAT1, STAT3, STOML2, SUGT1, SUPT16H, SURF4, SVIL, SYNE1, SYNPO, TAF2, TAGLN2, TARDBP, TAT, TBXT, TCOF1, TCP1, TDRD6, TECR, TFAM, THY1, THYN1, TIMM50, TJP1, TJP2, TK1, TLN1, TMEM126A, TMEM33, TMOD3, TMPO, TOE1, TOM1, TOMM22, TOMM40, TOR1AIP2, TP53BP1, TPM1, TPM2, TPM3, TPM4, TPR, TRIM22, TRIM25, TRIM33, TRIM4, TRMT6, TRRAP, TSG101, TSLIG3A, TSLIG3C, TSN, TTC4, TUBA1A, TUBA1B, TUBA1C, TUBA4A, TUBB, TUBB3, TUBB4B, TUBB6, TUFM, TXLNA, TXN, TXNDC5, TXNRD1, U2AF2, U2SURP, UBA1, UBA6, UBAP2, UBE2G2, UBE2I, UBE4A, UBXN1, UFC1, UFSP2, UHRF1, UNC93B1, UPP1, UQCRC1, UQCRC2, URB1, USP24, USP5, USP9X, UTRN, VAPA, VAPB, VCP, VDAC1, VDAC2, VDAC3, VIM, VPS28, VPS35, VPS37B, VRK2, WAPL, WASF2, WBP2, WFS1, XPO1, XPO5, XRCC5, XRCC6, XTBD1, YBX1, YES1, YLPM1, YTHDF1, YTHDF2, YWHAG, ZC3H15, ZC3H4, ZC3HAV1L, ZC3HC1, ZNF185, ZNF207, ZNF512, ZW10

Column: mmc2.xlsx-SPECC1L_Mitotic_APMS-Unnamed_2
Caption: Supplemental File 1
Genes (474): AASDHPPT, AATF, ABCF1, ACADVL, ACAT1, ACO2, ACTG1, ACTN1, ACTN4, ADA, ADAR, ADRM1, ADSL, AHCY, AHNAK, AIMP2, ALDH1B1, ALYREF, ANXA1, ANXA11, ANXA5, AP2A1, AP2B1, ARPC3, ASNS, ATP5F1A, ATP5PD, BAG2, BANF1, BCLAF1, BOLA2, BRIX1, BZW1, C8orf82, CAD, CALD1, CALML4, CAPN2, CAPNS1, CAPZA1, CAPZA2, CAPZB, CARHSP1, CBX1, CBX3, CCNB1, CCT2, CCT3, CCT4, CCT5, CCT6A, CCT7, CCT8, CD44, CD59, CDK1, CFL1, CGN, CHMP1A, CHORDC1, CHTOP, CISD2, CLTC, CNN2, CNN3, CORO1C, CPNE3, CPOX, CPPED1, CRKL, CRYAB, CSE1L, CSK, CSNK2A1, CSNK2A2, CSRP2, CSTB, CTPS1, CYFIP1, DBN1, DBNL, DDX1, DDX17, DDX18, DDX21, DDX47, DDX5, DHRS2, DHX15, DHX9, DNAJC10, DNPEP, DRG1, DSTN, DUT, EEF1D, EEF1G, EEF2, EEFSEC, EFCAB14, EIF2B1, EIF2B2, EIF3D, EIF6, ELAVL1, EMD, ENO1, ERP44, ESYT1, ETHE1, FARSA, FARSB, FASN, FBL, FBXL18, FHL2, FLNA, FLNB, FLNC, FN3KRP, FSCN1, FUBP3, FUS, FXR1, G3BP1, G6PD, GAPDH, GARIN6, GART, GLRX, GLYAT, GMPS, GNB1L, GOSR2, GPC1, GPC6, GRB2, GRN, GSN, GSR, GSTM3, GSTP1, GTPBP4, H1-0, H1-10, H3-7, H4C1, HADHB, HAUS8, HDGF, HEATR1, HLA-B, HMGA1, HMGCL, HNRNPA0, HNRNPA2B1, HNRNPA3, HNRNPAB, HNRNPD, HNRNPDL, HNRNPF, HNRNPH1, HNRNPH2, HNRNPH3, HNRNPK, HNRNPL, HNRNPLL, HNRNPM, HNRNPR, HNRNPU, HPRT1, HSD17B10, HSP90AA1, HSP90AB1, HSPA5, HSPA8, HSPA9, HSPB1, HSPD1, HSPH1, IAH1, IBA57, IDH3B, IL18, ILF2, ILF3, IMP3, IMPDH2, IPO5, IPO7, IRF2BP2, ISOC2, KCNA1, KHDRBS1, KPNA2, KRT1, KRT13, KRT18, KRT8, LANCL2, LDHA, LGALS1, LMNA, LRRFIP2, LYPLA2, MAGEA4, MAGEB2, MAK16, MAP2K1, MAP4, MAPK1, MAPK15, MAPK1IP1L, MAPK3, MAT2A, MAT2B, MATR3, MCM3, MCM5, METAP1D, MIA3, MIF, MKI67, MORC4, MPRIP, MRTO4, MTCH2, MTPN, MYH10, MYH14, MYH9, MYL6, MYL6B, MYL9, MYO1B, MYO1C, MYO1D, MYO5A, MYO6, NASP, NAT10, NCKAP1, NEXN, NHP2, NIFK, NINL, NOL6, NONO, NOP16, NOP56, NOP58, NOSIP, NPM1, NT5C2, NT5DC2, NUCLEOLIN, NUDC, NUDT16L1, NUMA1, NUP155, OCIAD2, OTUB1, P4HB, PAICS, PALLD, PARK7, PARP1, PCBP1, PCBP2, PCMT1, PCNX4, PDIA3, PDIA6, PDLIM4, PFN1, PFN2, PHB1, PHB2, PHF5A, PHGDH, PKM, PLEC, PMPCB, PPA1, PPAT, PPIA, PPIB, PPIL1, PPM1G, PPP1R12A, PPP2R1A, PRDX1, PRDX2, PRDX3, PRDX6, PRKDC, PRSS3, PSMC3, PSMC3IP, PSMC6, PSMD7, PSME1, PTBP1, PTGES3, RAB18, RAB21, RAB5C, RACK1, RAD23B, RAI14, RALY, RAN, RANBP1, RBM12B, RCC2, RFC2, RIOX2, RNMT, RPL10A, RPL11, RPL12, RPL13, RPL13A, RPL14, RPL15, RPL17, RPL18, RPL18A, RPL19, RPL21, RPL23, RPL23A, RPL24, RPL27, RPL28, RPL3, RPL30, RPL31, RPL32, RPL35, RPL35A, RPL38, RPL4, RPL5, RPL6, RPL7, RPL7A, RPL8, RPLP1, RPLP2, RPN1, RPP40, RPS11, RPS12, RPS13, RPS14, RPS15, RPS15A, RPS16, RPS18, RPS2, RPS20, RPS21, RPS23, RPS24, RPS25, RPS28, RPS3, RPS3A, RPS5, RPS7, RPS8, RPS9, RPSA, RRBP1, RRM1, RRM2B, RRP7A, RRS1, RTCB, RTRAF, S100A10, SDC2, SEC23A, SEC23B, SEC24C, SEC61B, SEPTIN7, SERBP1, SERPINH1, SFPQ, SH3BGRL2, SKP1, SLC25A10, SLC25A5, SLC25A6, SMAP1, SNRPA1, SNRPD1, SNRPD2, SNRPD3, SNRPE, SNRPF, SNU13, SPECC1, SPECC1L, SPTAN1, SPTBN1, SRP14, SRP72, SRSF1, SRSF7, SRSF9, STOML2, SUPT16H, SURF4, SYNCRIP, TAF15, TAGLN2, TCP1, TGM2, THY1, TIPRL, TJP1, TK1, TMEM33, TMOD1, TMOD3, TMPO, TOP2A, TOP2B, TPM1, TPM2, TPM3, TPM4, TRA2B, TRIM25, TRMT6, TSLIG3A, TUBA1A, TUBB3, TUBB4B, TUFM, TWF1, TXN, TXNDC5, TXNRD1, UBA1, UBE2I, UBE2L3, UBE2L6, UFC1, UPP1, UQCRC1, UTP18, UTP3, VAPA, VCP, VDAC1, VDAC2, VIM, VPS28, VPS37B, WDR36, WDR43, WDR5, XRCC5, XRCC6, XRN2, YBX1, YWHAE, YWHAQ, YWHAZ, ZNF185

Column: mmc3.xlsx-SPECC1L_BioID-Unnamed_2
Caption: Supplemental File 2
Genes (346): ABCF2, ABI1, ACACA, ACACB, ACTN4, AHNAK, AHSA1, AIMP2, ALB, ALDOA, AP1S1, APRT, ARHGDIA, ARL1, ASS1, ATP5F1A, ATP5F1B, ATP5F1C, ATP5MG, ATP5PO, BAG3, BANF1, BCAP31, BDH1, BLVRA, CAD, CALR, CAND1, CAPZA1, CAPZB, CBR1, CCT2, CCT3, CCT4, CCT6A, CCT7, CCT8, CDK1, CHCHD3, CLTC, COMT, COPB1, COPE, COPG1, CORO1B, CRABP2, CRK, CRKL, CSE1L, CTSD, CTTN, DBI, DBT, DDX17, DDX5, DDX6, DERL1, DHCR7, DHX9, DMD, DNAJA3, DPM1, DYNC1H1, DYNC1I2, ECH1, EEF1A2, EEF1B2, EEF1D, EEF1G, EEF2, EIF2S3, EIF3B, EIF3D, EIF3F, EIF3I, EIF4A3, EIF4B, EIF4E, EIF4E2, EIF4G2, ELAVL1, EMC3, ENO1, EPPK1, EPRS1, ERGIC1, ERP29, ETFA, FASN, FBL, FBLL1, FHL2, FLNA, FLNB, G6PD, GALK1, GAPDH, GCFC2, GCN1, GET4, GIGYF2, GNAS, GSTM3, GUCY1B1, GYS1, H4C1, HDLBP, HEATR1, HELZ, HK2, HMOX2, HNRNPA0, HNRNPA2B1, HNRNPA3, HNRNPD, HNRNPF, HNRNPH1, HNRNPH2, HNRNPH3, HNRNPM, HNRNPU, HNRNPUL1, HSD17B10, HSP90AA1, HSP90B1, HSPA5, HSPA8, HSPA9, HSPB1, HSPD1, HYOU1, IARS1, IFIT1, ILF3, INTS7, KARS1, KDELR2, KIF14, KIF5B, KIF6, KPNA2, LDHA, LGALS3, LMNA, LONP1, LRPPRC, LUZP1, LYZ, MAP2K2, MAP4, MBOAT7, MCCC1, MCCC2, MCM6, MCM7, MDH1, MDH2, MGST1, MIF, MISP, MRTFB, MTHFD1, MYO1B, MYO6, NACA, NONO, NPM1, NUMA1, NUP214, PAWR, PC, PCBP1, PCCA, PCCB, PCMT1, PCNA, PDHB, PDLIM1, PDS5A, PFKL, PFKP, PFN1, PGAM5, PHB1, PHB2, PHGDH, PKM, PLEC, PLEKHA5, PLVAP, PPIA, PPIB, PPP1CB, PPP1R12A, PPP1R12C, PRDX1, PRDX2, PRDX4, PRDX6, PRKDC, PRSS3, PSMA1, PSMA4, PSMA5, PSMA6, PSMA7, PSMB2, PSMC1, PSMD2, PXN, PYGB, PYGM, RACK1, RAN, RARS1, RBM14, RBM8A, RPL10, RPL10A, RPL11, RPL12, RPL13, RPL13A, RPL14, RPL15, RPL17, RPL18, RPL18A, RPL19, RPL21, RPL22, RPL23, RPL23A, RPL24, RPL27, RPL27A, RPL28, RPL3, RPL30, RPL32, RPL35A, RPL36, RPL38, RPL4, RPL5, RPL7, RPL7A, RPL8, RPL9, RPLP1, RPLP2, RPN1, RPS11, RPS12, RPS13, RPS14, RPS15A, RPS16, RPS18, RPS2, RPS20, RPS21, RPS23, RPS24, RPS3, RPS3A, RPS6, RPS7, RPS8, RPS9, RPSA, RRBP1, RSPH9, S100A11, SEC11A, SEC61A1, SEPTIN9, SERPINH1, SET, SF3A1, SF3A2, SF3A3, SF3B1, SFPQ, SFXN1, SLC25A1, SLC25A10, SLC25A11, SLC25A24, SLC25A3, SLC25A4, SLC25A5, SLC25A6, SLC35E1, SLC7A5, SLC9C1, SNRNP200, SNRPD1, SNRPD3, SNRPE, SPECC1, SPECC1L, SRP68, SRPRB, SSR4, STARD10, SURF4, TAB3, TAF4B, TAMM41, TANC1, TCP1, TIMM50, TKT, TMEM158, TPI1, TPM3, TPM4, TPR, TRIM28, TUBA1C, TUBB, TUBB3, TUBB6, TUFM, UBAP2L, UBR4, UBXN2B, UGDH, UNC45A, UPF1, UQCRC2, USP15, VCP, VDAC1, VDAC2, VDAC3, VPS4A, XPO1, XPOT, XRCC5, XRN1, YWHAE, YWHAG, YWHAQ, YWHAZ

Column: mmc3.xlsx-SPECCΔCHD_BioID-Unnamed_2
Caption: Supplemental File 2
Genes (399): ABHD11, ABI1, ACACA, ACSL3, ACTBL2, ACTN1, ACTN4, ADRM1, AGRN, AHNAK, AHNAK2, AHSA1, AIMP2, ALDH18A1, ALDOA, ANXA1, ANXA5, ARF4, ASAP2, ATP5F1A, ATP5F1B, ATP5F1C, ATP5MG, CAD, CALD1, CALML3, CALML5, CALR, CAND1, CAP1, CAVIN1, CCAR2, CCT2, CCT3, CCT4, CCT5, CCT6A, CCT7, CCT8, CD2AP, CD44, CDK1, CENPE, CEP78, CFL1, CKAP4, CKAP5, CLIC1, CLTC, COIL, COPA, COPB1, COPB2, COPG1, CORO1B, CORO1C, CRISP3, CRYAB, CSDE1, CSE1L, CST6, CSTB, CTNND1, CTPS1, CTSD, CTTN, DBN1, DBNL, DBT, DDOST, DDX18, DDX21, DDX5, DHRS2, DHX9, DNAJA1, DNAJC10, DRG1, DSP, DYNC1H1, DYNLT1, EEF1D, EEF1G, EEF2, EIF2S1, EIF3A, EIF3B, EIF3D, EIF3E, EIF3F, EIF3G, EIF3I, EIF4A1, EIF4B, EIF4G1, EIF4G2, EIF5, ELAVL1, ELOVL1, EML4, ENO1, EPRS1, ESPN, FABP5, FAM120A, FASN, FHL2, FHL3, FKBP4, FLNA, FLNC, FSCN1, G3BP1, G6PD, GAPDH, GCN1, GDI2, GFPT1, GIGYF2, GLUL, GNL1, GPC1, GPI, GSTP1, H4C1, HACD3, HADHA, HADHB, HDLBP, HNF1B, HNRNPA0, HNRNPA1, HNRNPA2B1, HNRNPC, HNRNPF, HNRNPH1, HNRNPH2, HNRNPH3, HNRNPK, HNRNPM, HNRNPU, HSP90AA1, HSP90B1, HSPA5, HSPA8, HSPA9, HSPB1, HSPD1, HSPE1, HSPG2, HUWE1, IFIT5, IGF2BP2, IGF2BP3, IMMT, IPO7, IQGAP1, IVL, KARS1, KDELR2, KIF11, KPNA2, KPNB1, KRT1, KRT18, KRT2, KRT6B, KRT80, LCN2, LDHB, LEAP2, LGALS1, LGALS7, LMNA, LMNB1, LMNB2, LRIG2, LRPPRC, LUZP1, MAGEA4, MAGED2, MAP4, MAP7D3, MATR3, MCCC1, MCCC2, MCM3, MCM4, MCM5, MCM6, MCM7, MRPS25, MSH6, MTHFD1, MVP, MYH9, MYL6, MYO1C, NACA, NAP1L1, NCAPD2, NNMT, NOLC1, NONO, NOP56, NOP58, NPM1, NUCLEOLIN, NUDC, NUP93, OCIAD2, P3H1, P4HB, PAICS, PC, PCBP1, PCCA, PCCB, PCMT1, PDIA3, PDIA6, PES1, PFKP, PFN1, PHB1, PHB2, PHGDH, PKM, PLA1A, PLEC, PLEKHA5, POF1B, PPIA, PPP1R12A, PPP2CB, PRDX1, PRDX2, PRDX6, PRKCSH, PRKDC, PRPF8, PSMC1, PSMC2, PSMC3, PSMC5, PSMC6, PSMD1, PSMD14, PSMD2, PSMD3, PYCR1, RACK1, RAE1, RAI14, RALY, RAN, RARS1, RBM12B, RBM14, RFC3, RFC5, RPL10A, RPL11, RPL12, RPL13, RPL13A, RPL14, RPL15, RPL17, RPL18, RPL18A, RPL19, RPL21, RPL23, RPL23A, RPL24, RPL27, RPL27A, RPL28, RPL3, RPL30, RPL32, RPL35A, RPL38, RPL4, RPL5, RPL6, RPL7, RPL7A, RPL8, RPL9, RPLP1, RPLP2, RPN1, RPS11, RPS12, RPS13, RPS14, RPS15, RPS15A, RPS16, RPS18, RPS2, RPS20, RPS23, RPS24, RPS27, RPS27L, RPS3, RPS3A, RPS6, RPS7, RPS8, RPS9, RPSA, RRP12, RSL1D1, RTN4, S100A9, SDC1, SDC2, SDC4, SEC61A1, SEPTIN11, SEPTIN2, SEPTIN7, SEPTIN9, SERBP1, SERPINH1, SF3A1, SF3A3, SFN, SFPQ, SFXN1, SLC1A5, SLC25A1, SLC25A10, SLC25A3, SLC25A6, SLC2A1, SLC3A2, SMC2, SNRPA1, SNRPD1, SNRPD2, SNRPD3, SON, SPATS2L, SPECC1, SPECC1L, SRP54, SRP68, STAT1, STMN2, STOML2, STRAP, SUPT16H, SURF4, TADA2B, TAGLN2, TARDBP, TCFL5, TCP1, TGM2, TKT, TLN1, TMEM263, TMEM33, TMEM41B, TNPO1, TNPO3, TOMM22, TOP2A, TPI1, TRIM4, TUBA1A, TUBA1C, TUBB, TUBB3, TUBB4B, TUBB6, TUFM, UBA1, UFD1, UMPS, UQCRC2, VARS1, VCP, VDAC1, VDAC2, VIM, XIAP, XPO1, XRCC5, XRCC6, YARS1, YWHAB, YWHAG, YWHAZ
